Paper: PMC11544010
Gene lists read by software from the paper's tables and supplementary files (Rummagene). Names were converted to human gene symbols, whatever the organism studied; row order is not kept.

Column: 41467_2024_Article_53467.nxml-Table_1-Candidate_gene
Genes (43): NCK1, HYAL2, PCYT1B, NGF, PDZRN3, DCC, NPC1, HDAC3, TECR, SIK2, KMT5A, SHOX2, MYEOV, SLC5A3, STMP1, GLI1, CMKLR2, LPAR1, COL11A1, TUSC1, AKR1C1, TGFB2, SETBP1, SOX9, CA10, DNM1, TBX18, LENG8, HTRA1, TGFA, IBSP, DIAPH3, CHRDL1, TRIM38, HHIPL2, ITM2A, SOX5, ALPL, FGF18, ADCY5, ZC3HC1, ELN, TWIST1

Column: 41467_2024_53467_MOESM1_ESM.pdf-6-Candidate; 41467_2024_53467_MOESM1_ESM.pdf-7-Candidate; 41467_2024_53467_MOESM4_ESM.xlsx-Sheet1-Supplementary_Data_1
Genes (60): NGF, GFPT1, CDC5L, CHST3, PAX9, HYAL2, HTRA1, FOXA3, AKR1C1, PDZRN3, ALPL, IGFBP3, TGFB2, TUSC1, TECR, TRIM38, CHRDL1, HHIPL2, MYEOV, ADCY5, DCC, SMAD3, PHF2, STMP1, IBSP, SIK2, LPAR1, GSDMC, KMT5A, ITM2A, NPC1, DNM1, PTPRC, ELN, SLC5A3, SHOX2, C8orf34, BMAL1, TGFA, NCK1, MKX, HDAC3, PCYT1B, GLI1, FGF18, TBX18, CA10, SOX6, ZC3HC1, COL11A1, TWIST1, SERPINA1, ILRUN, FGFR3, CMKLR2, SOX5, DIAPH3, SETBP1, LENG8, COLGALT2

Column: 41467_2024_53467_MOESM1_ESM.pdf-8-Candidate; 41467_2024_53467_MOESM8_ESM.xlsx-Supplementary_Table_4-Unnamed_2
Genes (8): IGFBP3, GSDMC, SOX9, TGFA, SOX5, COL11A1, TWIST1, CHST3

Column: 41467_2024_53467_MOESM1_ESM.pdf-9-Gene
Genes (42): RWDD2A, STAT6, SNAP91, ZWILCH, BLTP3A, TAC3, SPON2, CLIP1, PTPRC, PRSS35, IGFBP1, ME1, ANTXR1, GKN2, COLGALT2, B3GNT4, VPS33A, FAM53A, LILRA4, ACKR5, SOX5, CAMKV, BMAL1, LAIR1, MBIP, SNRPC, BCL7A, MLXIP, GKN1, LETM1, ZCCHC8, CDHR4, UBA7, CTBP1, SLBP, FGFR3, TACC3, IP6K1, ANKRD26, BMP10, TRAIP, KLF14

Column: 41467_2024_53467_MOESM1_ESM.pdf-10-Gene; 41467_2024_53467_MOESM8_ESM.xlsx-Fig_2C-Unnamed_2
Genes (20): GFPT1, AKR1C1, BARX1, CMKLR2, ZC3HC1, CHST3, FGFR3, HHIPL2, SLBP, IBSP, PHF2, SETBP1, TBX18, COLGALT2, MPHOSPH9, ILRUN, PTPRC, SLC25A21, NPC1, TECR

Column: 41467_2024_53467_MOESM1_ESM.pdf-11-Gene
Genes (78): FGF18, ITSN1, LENG8, RSRC1, POU2AF1, GSDMC, STAG1, TECR, CTDSP2, MKX, PTPRC, DNAJB1, TGFB2, ZC3HC1, SIK2, IBSP, ARAP3, LPAR1, LYPLAL1, KMT5A, C8orf34, DIAPH3, CMKLR2, IGFBP3, HDAC3, CHST3, SMAD3, SHOX2, BARX1, SLC25A21, SOX6, ALPL, COL11A1, TWIST1, HTRA1, DCC, CNOT4, SOX5, NDUFS1, AKR1C1, CHRDL1, GLI1, FGFR3, ILRUN, HHIPL2, NPC1, CDC5L, PHF2, PCYT1B, DNM1, CACNA2D2, TGFA, SERPINA1, SETBP1, MYEOV, FOXA3, TUSC1, HYAL2, ITM2A, MPHOSPH9, SLC5A3, PAX9, CA10, SLBP, NCK1, PDZRN3, GFPT1, ADCY5, HACD2, STX1A, TRIM38, NPM1, COLGALT2, BMAL1, STMP1, NGF, TBX18, ELN

Column: 41467_2024_53467_MOESM1_ESM.pdf-12-Candidate; 41467_2024_53467_MOESM8_ESM.xlsx-Supplementary_Table_8-Unnamed_1
Genes (57): CA10, SHOX2, KMT5A, TBX18, LENG8, CMKLR2, SLC5A3, PHF2, SOX5, AKR1C1, SERPINA1, FGF18, HTRA1, CHST3, HDAC3, IBSP, GSDMC, ADCY5, STMP1, PTPRC, LPAR1, ILRUN, PAX9, NGF, ZC3HC1, ALPL, MKX, GLI1, BMAL1, DIAPH3, SETBP1, HYAL2, TUSC1, COLGALT2, FGFR3, GFPT1, DCC, HHIPL2, TGFB2, DNM1, IGFBP3, SIK2, CDC5L, TWIST1, TECR, COL11A1, PDZRN3, SOX6, MYEOV, FOXA3, ELN, SMAD3, C8orf34, TRIM38, NCK1, NPC1, TGFA

Column: 41467_2024_53467_MOESM8_ESM.xlsx-Fig_1B-Gene
Genes (9): CHST3, COL11A1, GFPT1, GLI1, TWIST1, IGFBP3, TGFA, GSDMC, SOX5

Column: 41467_2024_53467_MOESM8_ESM.xlsx-Supplementary_Table_2-Unnamed_2
Genes (58): PCYT1B, CMKLR2, NCK1, HDAC3, BMAL1, SOX6, TBX18, CHRDL1, HHIPL2, SIK2, TUSC1, SERPINA1, COLGALT2, MYEOV, CHST3, ALPL, ADCY5, IGFBP3, HYAL2, FGFR3, DIAPH3, PDZRN3, CDC5L, NPC1, COL11A1, TGFB2, SHOX2, CA10, AKR1C1, TRIM38, DCC, ZC3HC1, C8orf34, GSDMC, TGFA, SOX5, MKX, FGF18, STMP1, SETBP1, ELN, LENG8, ILRUN, HTRA1, NGF, PHF2, PAX9, ITM2A, TWIST1, TECR, PTPRC, GFPT1, GLI1, IBSP, LPAR1, DNM1, SMAD3, FOXA3

Column: 41467_2024_53467_MOESM8_ESM.xlsx-Supplementary_Table_5-Unnamed_1
Genes (914): AGBL3, PALM3, EXOC3L2, BAG3, RARRES1, MASTL, ZSWIM4, CRH, RBM18, ZNF285, H2AC6, CYP2R1, TMEM209, CDC42EP5, SLC39A5, ITGB8, CC2D1A, MIP, ABT1, H2BC1, SNRPC, ALG9, MYADM, NXPH4, BCO2, CACUL1, KRTAP21-3, KLF14, PHTF1, STXBP4, PAN2, LHX6, ICOS, OR13C4, VN1R2, SLC17A2, PIH1D2, PSMD9, ESYT1, ZNF845, SCAF4, LIMK1, AKR1C3, GDI2, INKA1, FAM43B, PARD3B, ADGRE3, LENG9, PLET1, VWA5B1, CEP41, METTL27, TRIM33, RPS9, HOATZ, VXN, CTDSP2, KRTAP20-4, IZUMO3, PGM3, SMIM29, H4C9, CS, TSPAN31, TTYH1, EBLN2, CAMKV, RBM6, MRAP2, C15orf61, RUNX2, SPDEF, COIL, HHIPL2, TSPAN15, DGKE, PODXL, PINK1, ADCY1, MRPS18A, SLC17A3, BTBD10, POU2AF2, DENND2C, PRLHR, COPS5, FDXACB1, RCC1L, FBXO46, VN1R4, C3orf18, NRF1, NEURL1B, CDC5L, KIF17, OR7A10, MARK4, CLIP1, LILRB2, PDSS1, ZNF45, CYB5R4, PVR, KRTAP13-4, KRTAP20-3, HFE, TRIM55, UBE2H, NECTIN2, TMEM120B, OR13C8, GPR4, SUOX, PRPF31, NACA, ZNF160, LYPLAL1, ITPK1, SYMPK, YJU2B, TIMM8B, TIAL1, ADGRE2, SMIM23, CAMK2N1, DTX3, H2BC5, TSPAN2, BROX, MYLK, CLDN8, TEAD1, LILRA6, NUP205, HK1, DDX24, IKZF4, B4GALNT1, HACL2, GLI1, STAT2, RSPH6A, BTN2A2, NANOS2, OR1L8, BCL3, CNOT3, POLR1G, MICAL2, VSTM1, BMP10, DELE1, POU5F1B, FSD1L, POLH, ZNF296, MCMBP, SH2D5, ROPN1, MYL6B, NDFIP1, CPA2, ASB2, H3C1, VEGFA, ZNF347, YME1L1, SPRYD4, SMAD6, KRTAP22-2, AKR1C4, BCL2L15, RAB18, AKAP8, GTPBP2, FAM204A, MAGI3, KRTAP7-1, HIPK1, NRAS, TARM1, OR1K1, ZNF765, OS9, ATOH7, H4C8, DNAJC12, GTF2IRD2, TIPIN, H2AC8, PLEK, C11orf52, OR1N1, DAB2IP, TSHB, OPA3, KRTAP21-1, MAPKAPK3, ANKS1A, ZNF468, SOD1, POM121L2, ZNF83, CYREN, DENND1A, KRTAP23-1, RDH16, STOX1, RRP15, POM121C, ANTXR1, FAM177B, CARMIL1, HACD3, KRTAP20-2, CDHR4, OR5C1, LRP1, ZNF320, PTPN13, CTNNA3, KRTAP19-5, PPM1N, MYO3A, H4C2, OR13D1, NKX1-1, EFCAB9, LRRC43, ARFGEF1, KRTAP19-2, PPP2R1B, MON1A, ZNF233, SIX5, OR1J4, DCTN2, ELN, CLIP2, TSGA13, ADGRL1, SERPINA1, APOC1, TIAM1, VPS26A, OR1J1, HP1BP3, CACNA1A, ZNF322, ZNF234, TMEM63B, SLC12A8, CYP27B1, OR7C1, UBR7, DPRX, APLF, SHQ1, DLAT, PTPRC, NKPD1, ASF1B, ZNF224, CDH2, SLC35G2, R3HDM2, MYPOP, IQCJ, SOX6, H3C3, CEACAM16, RSPH9, RAB11A, DDX39A, MRI1, KRTAP13-2, PPP1R37, RASSF10, DIABLO, FOSB, SLC13A4, MUC13, CACNA2D2, HEMK1, H4C4, COX8C, HKDC1, ZNF611, SEMA3F, C1orf21, ZNF391, VPS33A, PLA2G2F, SEMA3B, FBXO48, NANOS1, ZNF534, ZC3H10, HCAR1, KRTAP22-1, ANKFN1, STRBP, ZNF600, RLN3, MTPN, FAM53A, HYAL3, TMEM140, DENND10, GKN2, C2CD5, PPP4R4, TTLL11, LETM1, COLGALT2, PTGER1, NDUFA8, NABP2, SYT6, PKN1, NPRL2, LILRA4, CLASRP, TMEM115, RELB, H4C5, QPCTL, KRTAP8-1, ZNF283, SPATA31C2, SPATS1, ARHGAP20, HPD, NET1, ADHFE1, UBE3D, UBA7, SNAP91, MAD2L1BP, ZNF225, KRTAP15-1, NKAPD1, BTN3A1, H4C7, PDIA5, SLC17A4, ASB13, DPP8, RABGAP1, LENG8, SCPEP1, NOTCH3, FGFR3, BAZ2A, VASP, TACR2, OTUD3, CDA, ZNF578, H4C3, MLXIPL, TOMM40, HEG1, RPL41, ZNF528, CHGA, MPP7, NKX2-8, AIDA, SERPINA10, AAGAB, GTF2I, GON7, MRRF, GOLGA5, RSBN1, ETNK1, MKLN1, RPS10-NUDT3, H2BC11, OR7A5, CACNG8, COX11, AKR1E2, ZNF226, KRTAP19-4, H1-3, CNOT4, IQCJ-SCHIP1, POLR1F, ME1, ARPC5, ARHGAP24, LSMEM2, OR1N2, GFM1, ANKRD52, CEACAM19, SERPINA6, CACNG6, ACKR5, AKR1C1, H1-6, SLC44A1, OR1I1, BTG4, CASTOR2, ZNF813, PLA2G2C, HSD17B6, NIPSNAP3B, POLR1C, RNF41, GFPT1, FAM181A, SEC23IP, B3GNT4, SPATA17, NUDT3, GKN1, ASPNAT, YIPF3, ZNF701, BMAL1, SMG7, BRMS1L, SLC35B2, CPA4, ZNF284, AMPD1, SDR9C7, RNF14, GLS2, TIMELESS, PROKR1, BNIP1, ZNF230, KRTAP6-1, LILRB5, BTN2A1, ERGIC1, ZNF415, PTS, FERD3L, RSRC1, UVSSA, CKM, EEF1AKMT3, TAF11, TACC3, SIKE1, MFSD1, RBM5, AARS2, APOBEC4, GRK5, DMWD, GTF2IRD1, SERPINA12, H2AC12, OR13F1, LDLRAD2, DDOST, TUSC1, ZNF665, NDUFA3, BLTP3A, BRME1, H2AC4, PLA2G2E, SYDE1, PTPN22, HCAR3, ZNF227, PPP1R13L, RAP1GAP, PDE3B, IGFBP3, C19orf67, CPA1, H3C7, DISP1, STC2, KRTAP19-8, VCPIP1, TRIM74, HSP90AB1, SMARCC2, ZNF222, GIPC1, KIF5A, TWIST1, GPR21, TRAIP, WDR91, RALGAPA1, ZNF404, ZMYND10, SPRY4, GNAT1, CNPY2, SLC17A1, AFF1, PSMA1, CREBRF, ZNF180, LENG1, RGL1, ADCY5, OR1L3, UBTD2, SNRPD2, TUBAL3, FAM180A, H4C1, INPP5F, MYBL1, HERC4, SSMEM1, PRKCG, MAPK10, TMEM151B, TMEM100, MORN5, AP4B1, MIA3, KRTAP26-1, IFI27, OR7C2, SETD1B, SYCP1, PODNL1, LILRB3, PLA2G5, ERBB3, KRTAP20-1, H2BC9, IP6K1, SGK3, PDCL, LYSET, BCAM, TMEM196, STAC3, DIAPH3, NKX2-1, S1PR3, H2AC1, OR7A17, IGSF23, ZCCHC8, NDUFB7, IL18, BTN1A1, INSC, H2BC3, LGMN, RYBP, HAUS3, ODAD2, ABI1, PRSS35, LYPD5, UMPS, PCDH12, FBXW11, HYAL1, TOM1L1, OR13C5, ERVV-1, BRD4, TAL2, MEGF11, KRTAP27-1, PDZRN3, SDHD, ZNF677, USP48, EIF4G3, CFAP68, RWDD2A, ALPL, PARVA, WDFY3, RASSF1, POLN, POU2AF1, CNRIP1, SIRT1, LRRC73, INSM2, TRIM38, METTL1, CYB561D2, H3C2, NFU1, AVIL, IL31, SPDYE5, ATP6V0E1, OR1Q1, OR13C3, TAC3, ZBTB6, NR3C1, APOC2, IGFBP1, SPON1, PTCHD3, PLA2G2D, ZNF229, BTN3A3, PCTP, RRS1, MBIP, STRA8, ATP23, OR1L4, IFI27L2, KRTAP25-1, ZNF331, NCF2, CPA6, CALCB, ZC3HC1, NEK7, RIN3, HMGA1, ERVV-2, CALML5, APBB1IP, ANKRD26, AKR1C2, APOF, PTGES3, GEMIN7, CBLC, NCF1, PRIM1, BCAS2, RFX1, ITGB5, DCAF15, CPA5, KALRN, KRTAP13-1, MUL1, HSPB2, PBLD, BOD1, KRTAP19-6, LAIR1, CSDE1, TMC4, H2AC7, SLC38A3, APOE, TCP11, SAMD1, RTN2, ARHGEF25, NCK1, LXN, TMEM38B, MYL6, AGAP2, PRIMA1, CACNG7, CAPN11, PLA2G2A, CCDC14, NELFA, GRM4, AKR1C8, CTLA4, ATP5F1B, HMGN4, NKX2-5, HUNK, TLR5, GTF2IRD2B, MLF1, CRYAB, UBXN10, MACC1, MRPL14, KRTAP6-3, PRKACA, SLC24A1, TRIM25, CSPP1, MYPN, MST1R, ZNF816, TRIM73, CTBP1, CALCA, SLC1A6, HMHB1, CLDN17, ZNF235, ZNF808, HACD2, NOG, PACSIN1, MBOAT7, TMEM270, GNAI2, C17orf67, CLPTM1, SUPV3L1, SERPINA9, ZNF333, RSRC2, TEX12, SCGN, SMAD3, IL20RB, BTN3A2, TJAP1, DMPK, IFRD2, H1-1, ZWILCH, INTS14, CALML3, EML2, H2BC12, PA2G4, NIPSNAP3A, KRTAP19-1, EIF3A, MOAP1, IL23A, KRTAP6-2, TCF24, PRDX3, CHRM2, IL12A, KRTAP13-3, GNPDA1, FGF1, OR1L6, SEC22A, ZNF525, SIK2, PTH, HNRNPH3, LILRA5, DENR, SH3PXD2B, TASOR2, OR13C9, HSPG2, TFPT, LAYN, TAF1A, UCN3, INHBE, HCAR2, SRGN, TGFB2, KRTAP21-2, MAEA, KRTAP24-1, ZNF816-ZNF321P, GPATCH2, APOC4, PPP4R2, GAD2, SOX5, RPL26L1, GRIK1, INHBC, ACBD5, OR1L1, OR1J2, XPO5, IFI27L1, DDX21, H1-4, SCHIP1, TSFM, KNTC1, ARHGAP9, ABCA1, DUSP1, DUSP10, CLEC17A, NSD2, SPON2, COQ10A, KRTAP19-3, SPDYE8, FOXA3, SHC3, CASP14, LILRA3, OR13C2, COXFA4L2, SUSD4, OLFML3, C8orf44-SGK3, H3C4, RC3H2, MKX, MBD6, SERPINA11, CDK4, KIFBP, FKTN, TSEN34, RAB11FIP2, DCLRE1B, SPIN1, DIXDC1, GXYLT2, SLC10A6, PTGS1, BCL7A, DRC5, NFKBIE, PRSS16, NICOL1, ECE1, RAB5B, PCDH17, PPP1R42, MLXIP, SHMT2, CCAR1, HYAL2, DDX50, H2AC11, SLBP, CFAP251, H1-2, H4C6, TUSC2, KLC3, TRAPPC6A, HIP1, IRF2BP1, OTUB2, PDE7A, RHOF, ZNF223, EIF4H, TECR, ERCC2, KRTAP19-7, DENND4A, OR1B1, NANOS3, PREX2, NBPF3, ARHGAP26, STMP1, CRB2, SFXN4, C19orf53, STAT6, ZNF221, ANKRD16, RPS10, HDAC9, RIPPLY2, C4orf36, ZBTB26, RPS26, ARHGAP25, ATP6V1G3, OSCAR, BTBD7, POU2AF3, STK10, H3C8, COPG2, RGS10, SERPINA2, MEST, SLC24A4, DOCK3, SHOX2, DNAJC5B, KLHDC10, RBMS2, DNAJB1, UNC79, ZNF155, ZNF28, TMEM129, FAR1, DDIT3, EPHX3, GIPR, SUPT3H, ZNF112, STAG1, IQCH, H3C6, DOP1A, TEKTL1, PIP4K2C, BLOC1S3, CCDC62, FBH1, IL27RA, ERCC1, CEACAM20, CISH, SLC29A1, DIS3L

Column: 41467_2024_53467_MOESM8_ESM.xlsx-Supplementary_Table_7-Unnamed_2
Genes (76): STMP1, DNM1, POU2AF1, TGFB2, HHIPL2, GLI1, HYAL2, STX1A, TRIM38, TWIST1, IBSP, SIK2, ZC3HC1, COLGALT2, NGF, TUSC1, RSRC1, NPM1, CA10, CHRDL1, TECR, FGFR3, MKX, DIAPH3, MYEOV, COL11A1, TGFA, HTRA1, HDAC3, C8orf34, SMAD3, IGFBP3, BMAL1, SLC25A21, SOX6, GFPT1, ELN, PAX9, CMKLR2, ILRUN, ALPL, BARX1, FOXA3, CDC5L, DCC, GSDMC, NCK1, PCYT1B, TBX18, ADCY5, ITM2A, FGF18, SOX5, CHST3, PTPRC, MPHOSPH9, AKR1C1, LYPLAL1, SHOX2, DNAJB1, SETBP1, NPC1, CACNA2D2, PDZRN3, PHF2, ITSN1, CTDSP2, CNOT4, SLBP, NDUFS1, LPAR1, ARAP3, HACD2, STAG1, LENG8, SERPINA1
